Paper: PMC8409300
Gene lists read by software from the paper's tables and supplementary files (Rummagene). Names were converted to human gene symbols, whatever the organism studied; row order is not kept.

Column: FEB4-11-2631-s001.xlsx-5637_DEGs-gene_symbol
Caption: P‐value < 0.05 were set as the threshold to screen differentially expressed genes (Table **S1**)  Table S1. Differentially‐expressed genes  Click here for additional data file
Genes (1205): IGF2, IGF1R, RPL12, LY6D, NQO2, TENM4, VPS36, F3, LRAT, RCAN2, JMJD7-PLA2G4B, ZNF91, RPL17, GEM, DMBT1, FOXO6, ZNF701, PPP1R15A, MUC4, MPC2, CMTM7, IL6ST, BIRC3, KCTD14, HOXA4, SOX5, STX3, ETS1, ASAH2, PTPRH, SYDE1, PLK4, SAMD4A, RPL19, NCEH1, LAMP3, CLCN4, NXT2, PDGFRL, MUC5AC, ARHGEF28, SPOCD1, EFCAB8, PCDHB8, ZEB2, HABP4, MVD, SERPINB13, PTGFR, GABRE, THSD4, CD274, PLXND1, GSDMB, TPM4, ARSI, TNFAIP1, ZNF383, CDKL2, H2BC17, PIR, LOXL3, GADD45B, GATD3, ZNF765-ZNF761, RGPD5, TRPV3, NALF1, BEND6, GAL, CEND1, NAV2, PTPRB, MPZL3, IL23A, RHOD, MAMLD1, HHEX, ISG20, STEAP4, PDE4C, CYP24A1, CAMK2N1, FYTTD1, SOX21, COL17A1, KLHL17, ARRDC4, RPS21, SOBP, REEP1, GPR75-ASB3, SCN8A, ARSG, MMAB, CALB1, CEL, CDKN2B, H1-0, GBP2, KRT6A, GPR176, SYNGR3, CEMP1, PLAT, TPT1, DENND5B, S100A9, DUOX1, ZFP36L1, RASSF2, GPCPD1, HAPLN3, TFPI, TFPI2, ENKUR, MAPK8IP2, EIF3CL, ANKRD1, CSTA, LPAR3, CCDC184, S100A7A, IL11, SH3BGRL, CSRP2, SERF1A, SYT12, MFSD1, BCL2A1, OSTM1, NAP1L5, PCSK5, SLC7A6, SDC3, SLC8A1, NCF1, FA2H, NEDD4L, THY1, TENT5C, AGPAT3, ENPP5, SLC16A9, ZNF497, ICOSLG, HYOU1, RAP2C, MAL2, SHLD2, PLAAT4, DRAXIN, GPAT2, SULT1A4, TXK, NOTCH2NLR, ARMCX5-GPRASP2, PHACTR2, SLIT2, RGS20, FUCA1, PLAGL2, RAB39B, AOPEP, ARL4A, HINT3, ADD2, BAHCC1, PI3, SPINK5, CLCF1, RPL36A, RNF144B, CAP2, GGPS1, SLC34A2, RAB25, RCBTB2, SLPI, NCOA7, ESM1, PYROXD2, SERPINB4, EGLN3, SGK1, PLA2G4A, GALNT4, SERINC5, RAB11FIP5, SLC25A24, CRIM1, MPRIP, CPM, EHD3, SLC31A2, ZSWIM6, HEXD, SAT1, NPAS2, SCN2A, GPX2, TBC1D9, PLCXD3, NEK5, FOXD1, PLCB1, RPS17, KDM4C, EFNB1, SLC38A4, TNS4, ATL3, STX12, SGK3, SRFBP1, THBS1, IL32, PCSK4, EGR1, MACC1, KLF11, SLC25A6, LRP1B, CCN2, SRPX, CYP26B1, RACGAP1, BTG1, BIRC2, NADSYN1, DUSP8, LMBR1L, PDGFRA, FDFT1, RGS2, GPR137B, GKAP1, GPRC5A, INSYN2B, FJX1, TET3, TP53I11, ARHGEF3, SVEP1, SERPINB3, HMGA2, FAM131B, TRHDE, CD9, EDAR, LMF1, SLC16A6, GPATCH3, ADA, PRKAR2B, MAT2B, TLCD5, TPRG1, FMNL1, KCNH1, IVL, ISM1, ELF3, PLPP3, CUEDC1, NPIPB13, BEND7, DOCK2, ALOXE3, B4GALNT2, BACH2, CITED2, BCL11B, COMMD2, TNFRSF12A, SCARF1, DUSP4, PTPN21, CXCL5, PADI3, CREBRF, RPS6KA6, FOSL1, FGFBP1, ADSS1, TAF7L, CYP27B1, MMP1, S100A14, PITX1, RELN, ABHD8, TBC1D3D, PTGS2, RASA3, WNT4, HSPE1-MOB4, ZNF285, MLXIPL, GRHL1, PSG9, PHF11, TBC1D3, SEC14L2, PRKACA, LUM, TCF4, POU6F1, SPATA25, MAP3K12, RPS6, TMPRSS11D, PTPRZ1, PPFIA4, CXXC5, GXYLT1, CCP110, DLK2, SH3GL3, HTD2, MGLL, RPIA, NRARP, TAGLN3, MAP2K3, NBPF26, KANK1, KIAA0408, LIMK1, CNR1, NIF3L1, QTMAN, RFFL, CDKN2D, GEN1, KRT5, CPAMD8, SNX24, OSR1, CD47, NTNG1, RPL37A, MEF2C, LOC112267855, NEURL1, NDUFA12, FOXD4L5, RPS19, HES2, PCDHB14, OAS3, ATF6, TCF21, RASA4, FABP5, HOXA5, C9orf40, DCUN1D3, CYP26A1, CEP112, UBE2K, PABPC4L, MAP2, SEC31B, LOC102724594, SPATA12, LTA4H, ADRB1, BICC1, ZNF583, SEC14L6, EPHA2, EVA1B, DET1, BIVM, IDS, LSMEM1, DLC1, ALDH1L1, ANGPT1, FAT3, ADAM9, DKK1, GPR3, PRRG1, OSBP2, CASP14, SEMA3D, SOCS3, GPR173, DUSP1, DNASE1L1, LOXL2, PROKR2, STING1, PALM, PDE2A, ST20-MTHFS, ID1, GPM6B, ACSL1, TNNT3, XKR8, PCDHB9, TNFSF10, GALM, RPS25, CBS, NFKBID, SLC6A20, SEMA6D, MAML3, AMPD3, MTCL3, ULK2, CDK6, SHISA2, ZAR1, TUB, NRP1, EFCAB14, EOMES, BAALC, ISLR2, GRB7, CADM1, FRMD6, BBS2, RALGPS1, P2RY2, ZFP36L2, IL17D, CILK1, CFB, NAGS, LIMS1, MNS1, KRT14, GPR39, SLC7A8, KLHL29, ARL5B, CSRNP1, HYI, RPL29, TRIO, KLK5, EML6, PHGDH, FAT4, TRAK2, H2AC19, RPL13, SECTM1, FAM131A, GBP6, DNAH11, TMEM169, PRDM8, CD6, CLHC1, NHSL2, TXNIP, ISOC1, PSME3, SSTR2, SLC9A2, CORO2B, NDUFAF2, SLC4A8, PDLIM3, NES, PKP1, DCBLD2, SLC1A2, SOCS1, NT5DC3, TMEM86A, HAS3, LGALSL, CXCL8, LRG1, FAM222B, TMEM121B, SCAMP5, PRKAG2, TMEM170A, RBM20, JAM2, NLRP12, IFNE, C2orf81, LIPE, ESCO2, ZNF600, CPT1A, PRSS23, ELFN2, RBM24, PTPN14, PPP1R14B, SUSD5, TFE3, NOCT, SMAD6, HR, SLCO2A1, IGF2BP2, LMX1B, FLOT1, IFFO2, FOXO1, TMEM171, KCNS3, ZNF681, FERMT2, HOXB9, NFATC2, DOC2A, GYG2, RASSF9, MIPEP, EIF3L, HSPB8, RPL37, ETV4, RPS3A, SOX12, PNPLA3, RPL23, KRT19, ATAD3B, AXL, PLAC8, OR2A4, ARHGEF17, PDE4DIP, DESI2, SLC67A2, CAVIN4, TGFB2, RHPN2, CCDC3, MSANTD3, PCDHGB2, ARMCX2, IRF2BPL, ABCB4, NCK1, RPL23A, SUCO, TNFAIP8L2-SCNM1, ALOX5, NRGN, CXCL6, FBXO32, CRABP2, FAT2, KCNC4, UCP2, CSPG4, RPS16, AQP3, SERPINB7, CAPN5, MMD, CAPS2, RPL22L1, RPS23, TMEM158, ZCCHC3, RORA, MICA, CYP7B1, CYLD, STARD4, PMFBP1, RPL10A, GNE, HOXB2, FILIP1L, GRAMD1B, CXCL2, EPPK1, DNLZ, FRMD3, CLMN, PRSS12, MMP13, APOBEC3G, FSTL1, NEXN, SENP3, ADAMTS9, ZNF682, PIK3AP1, DUSP5, INHBA, TP53INP2, AIM2, PRRT3, HECW2, ZNF611, ANTXR2, LOC105371932, GADD45A, ODAD2, TUBA1A, S100A3, CDH13, DUSP28, IL31RA, NLK, P3H2, NLRP3, FBXO48, SAMD9, STK40, SH3RF3, CPEB2, FGF5, CALM2, KRT16, SYNE1, TRIM7, HOXA13, INHBB, TPGS2, MICOS10-NBL1, CADM2, NOTCH3, TUBA4A, TMEM245, SPRED3, CNGB3, GATA6, TBXAS1, NANOS1, H2BC21, STAG1, FEZ1, METTL21A, USP1, FAM3C, IDE, PBX1, STAG3, YPEL3, CTTNBP2, SYTL1, CDC14C, TMEM102, CTSA, HEG1, CREB5, SERPINB2, C11orf86, ARHGAP30, SH2D3A, MAN1A1, SACS, ZNF599, RASSF10, HSPA1A, VIM, GPR137C, ZNF699, ATF3, PAX8, ARMCX1, ADAM19, RFX8, NRCAM, CHMP5, PLXNA2, GPC1, RPL4, HDAC9, DSCAM, IL6, SYNPO, ABTB2, PRXL2C, ADAMTS1, MT1F, FADS2, ADAM23, MFAP5, RASGRP2, C3orf52, CRPPA, URGCP-MRPS24, ZBTB20, TTC21A, CCDC24, PTP4A3, CDKN1B, GLIPR1, SQSTM1, CYBRD1, RNASE7, TLE4, KRT15, SKAP2, ABCA1, CPS1, SH3TC2, ABHD2, BDKRB1, H4C8, SLC22A17, C12orf76, HOXA6, PXDC1, ADRB2, ZNF488, TRIM36, IL20RA, STOM, LATS2, DUSP9, COMTD1, GLRX, CCDC85B, MYCL, ST6GALNAC2, DNM3, LONRF1, ADH6, PRSS8, ENC1, SLITRK6, TRAF1, EEF1A1, FRMD5, KRT80, SCN3A, H3-7, CHST2, RARB, MSRB3, SYTL5, H2AC6, AMOTL2, PIEZO1, ACVR2A, CFAP70, CA2, KCTD12, RPL9, LRRC75A, PTPRE, FMC1-LUC7L2, POC1B-GALNT4, NDUFAF4, PIK3CG, ETV6, SOX9, AMTN, C1QTNF2, NR1D1, HCAR2, FHL3, CHURC1-FNTB, TSC22D2, MEX3C, ADH5, HOXB6, CD59, LYPD6B, TSPAN4, PRDM1, TCIM, GPR158, CTXND1, ARHGEF37, IRAK2, COL18A1, ZNF778, CALHM3, H2BC5, GCSAM, PDLIM7, ASS1, IL1RN, CASS4, LRRC49, CRLF1, TRIM38, SLC6A16, ICA1, MYH14, RND3, SERPINF2, UAP1, ADAMTS3, MICU3, SLC12A4, ANOS1, CYP1B1, FEZ2, LSP1, SOX2, IFI6, LOC102723451, TRAPPC14, TWSG1, AGR2, CNGB1, GALC, ATP8B3, BATF3, RUFY2, CDC42EP2, MKNK2, NXPH2, ETV1, CYS1, GPC4, BMP6, RHCG, FLRT3, FXYD3, ANKRD33B, SLC66A1, DZANK1, PAK6, C11orf68, OMA1, KIF5C, CKMT1B, NDST3, EVA1A, SLC16A14, SYT11, NOTCH2, NOTCH1, TPTEP2-CSNK1E, WNT7A, SIX5, BCAS4, IL6R, CACNA2D1, SLC9A7, PTPRG, MAP3K3, DDIT4, BDNF, RPS28, GJB2, ZNF397, WIPI1, ZNF750, VEGFC, PPP1R3E, OLR1, MACROD2, SH3KBP1, BMAL2, GATA2, GUCY1A2, WASL, KALRN, KLHDC9, WNT11, EEF1AKMT1, REEP3, ARL6IP4, TCHH, MAFF, H2AC7, BEGAIN, AKAP12, AKAP6, TTLL7, PAPPA, KLF2, ITGB8, CPA4, KIFC3, ONECUT2, ZNF672, TBXA2R, CACNB4, MFSD2A, PLAG1, CHN2, IMPA2, HMOX1, ZDHHC18, UNC5B, CHN1, KLHL13, RNF103-CHMP3, MLPH, SETDB2-PHF11, UBD, TBC1D3H, ID2, ADH1C, PPP1R3B, CMC4, FABP4, HEY1, KLK10, CLU, CD99L2, H2AC18, MXD3, CCNJL, ZNF8, LRRC39, RASSF3, CEP85L, COLEC10, S100A7, CPLX1, SPTSSA, DSG3, ABCB6, RPL7A, IMPG2, ITGA5, FOXL2NB, AMT, CXCL10, ARL14, F2R, IL15, STC1, TSPAN1, BDKRB2, NCALD, SPHK1, AKR1C2, EEF1G, SEMA7A, COX14, CGB2, HS3ST1, TST, SNX8, NELFB, RIMBP3C, BNC2, SLC2A13, HLF, RAD21, ZSWIM4, SPON1, EXO5, FAT1, BBOX1, ARRDC3, CTH, NMT2, PGLYRP4, PHOSPHO2-KLHL23, ULBP2, CNRIP1, SNX19, ZNF34, RPS8, TSC2, C3orf18, CAMKK1, SARM1, TRIM29, DHRS13, SH2D5, UGT1A1, ZNF697, C8orf44-SGK3, RNF152, BTBD9, FLRT1, MARVELD1, MPPED2, NOP53, TRIB2, PCDHB10, NPIPA2, CGB8, NT5E, H1-2, HOXB5, XYLT1, MB21D2, SH3BP1, GSTK1, DENND2B, EBF3, TUFT1, CCNB3, HOXA3, PHF19, BICD1, AKNA, MMP28, ST3GAL6, FHL2, MGAT3, ABCA13, RNF141, GFPT2, CC2D1B, MAP2K6, DHRS11, TTC1, CCN1, VSNL1, NDRG1, RHOV, KLF6, MYBL1, IQCK, RPL3, CPNE9, MTLN, IFNGR1, ASNS, GPR150, MT1X, TBCA, MDGA1, NRL, MAPT, ARG2, LRRC20, KRT13, RPL26, NTRK2, LTBP3, ZMAT4, PTN, SYT17, ARHGAP1, SUSD1, PRAG1, ADAM12, HHAT, RPS27, ABCG1, CEACAM1, RBBP8, BHLHE41, ANKRD34B, RPS15, ZNF114, FAM151B, PCED1B, TAL1, H2BC12, NOG, DDR2, LDHA, BZW1, TMC4, HSD17B2, PROSER3, PDCD1LG2, UPK3B, PAICS, GJB6, FAM43A, CD101, ANGPTL4, PARD6B, DDAH1, RPL34, MFNG, PLCG2, CPPED1, JUNB, RPS15A, STX1A, PLAAT3, A4GALT, CHMP1B, AOX1, SYNGR1, B3GNT3, IL7R, GPSM1, MAP1B, CLDN7, APOLD1, FUT1, NAV3, SCEL, ASAP2, PCDHGA10, S1PR1, PITPNM3, SMIM3, TBC1D3L, ITPKC, CRYGS, NR1D2, PBX3, AADAC, EEF1A2, USP18, FGFR1, MICAL2, GATA3, FKBP11, SORBS2, ACSL5, SCD, RAB36, IGFBP6, PLK2, ANO3, PTPRM, RASGEF1B, WNT10A, POPDC1, ASAP1, TOX, YPEL5, ZFAND2A, ATOH8, TNFAIP2, KLK6, RPS4X, ARTN, PRSS22, CKMT1A, SPRY2, RRM2, TENT5B, TMPRSS4, TMEM255A, LIPG, TRPV4, TMT1A, VWA1, MINAR1, RASSF8, OBSL1, S100A8, CCDC121, QSOX1, FAM162A, PDZD8, TH, TMEM74B, SOCS2, GLIS3, GUCY1A1, CAMK2D, BMF, ZFP36, NECTIN1, MAP3K1, RBM44, VSIR, MOB2, RPL13A, GLUL, RPS18, BMPR1B, TGFBR2, HYDIN, NETO1, HID1, MLLT3, GSAP, PPP2R2B, EIF5A2, NOTCH2NLA, STARD13, SNX22, IRF5, ELK3, ZNF816-ZNF321P, ZNF83, SULT1A3, CD69, ACSL4, ARL17B, CDC50B, CPED1, RPP14, SMTN, TXNDC17, TMEM81, NABP1, ARID5A, RASL10B, PCSK9, WWC1, TMEM52B, CFL2, CASP10, HMGN5, RAB3B, FZD5, NPY4R, RRAGD, EMP1, SPAST, OLFML2A, RAET1L

Column: FEB4-11-2631-s001.xlsx-MGHU3_DEGs-gene_symbol
Caption: P‐value < 0.05 were set as the threshold to screen differentially expressed genes (Table **S1**)  Table S1. Differentially‐expressed genes  Click here for additional data file
Genes (611): USP1, SYDE1, GIPC2, RASL11B, RGPD8, MAP3K12, MTCL3, C9orf40, DESI2, FOXO1, LYPD1, RASSF2, BRSK1, LRP2, CELF5, EFNB1, KL, TM7SF2, CNRIP1, STC1, FABP4, CSPG4, SLC6A16, GJB6, FAM174A, SOCS1, BTBD8, DIO3, EHD3, SCEL, ASS1, A4GALT, CCN1, SEMA3D, CIPC, MEF2B, CD69, OLR1, PTGER2, AKR1B15, PPP2R2B, SLC22A3, BMF, LOC112268437, SPRR1B, MAGEH1, TNFSF13B, PLK4, SERPINB7, ADAMTS12, HAP1, NRGN, DUSP8, RAPGEFL1, SPON1, GJB4, SPRED3, PLPP3, CPT1A, BUB1B-PAK6, TLR4, ARHGEF3, TNFRSF9, KCTD17, SLC24A4, SAMD4A, PAQR5, PAICS, ADAM12, ZNF350, TMED7-TICAM2, NOTCH3, UGT1A6, OR2A4, NAP1L2, EGLN3, RASSF9, UCP3, ANKRD39, SLX4IP, ANKRD22, SNAP25, HAS3, VSNL1, KRT16, S100A14, DUSP2, PIK3CG, HTD2, ADAMTS15, TNFSF9, TNNT3, PIR, SRFBP1, ABHD16B, FIBCD1, DSG3, PTGFR, CPM, C4A, RNFT2, C14orf132, LRRC7, ATP5MF-PTCD1, CXXC5, IDE, CNGB1, SORBS2, SLC24A1, KCTD12, CASP10, CTSK, ERVW-1, FGFR3, DNLZ, IL32, GPR3, KRT80, EPHX2, KCNIP4, AKR1C3, DOK7, CLDN4, SLC7A11, CALM2, BAMBI, HSPA12A, SPON2, C1S, COL6A1, EBF3, LTBP2, INHBB, CYP1A1, RNASE7, CALM3, PCDHGC5, SLC16A7, EFNB3, RTN1, KIAA0408, SLC28A3, HSD17B14, FAM110C, H2BC17, DUSP6, GALNT4, TNFRSF12A, TLCD5, SGK1, CD47, CPA4, GPSM1, MUC2, LAT2, TNFSF10, TFPI2, SLC16A11, KRT5, DENND2A, SEMA6B, CGB5, ONECUT2, HAS2, BZW1, SLIT2, LTBP3, RARB, FGFR4, DACT3, TRHDE, VCAN, MYEF2, HOXA3, RAD21, SPOCD1, FZD8, GALC, COXFA4L3, LIMCH1, SHTN1, WNT10A, BORCS8-MEF2B, CCL20, SIGIRR, BCL11B, TWSG1, MEF2C, NSG1, SH3KBP1, LOC102724594, SLC38A4, IL1RAP, LGALS9, STIMATE-MUSTN1, FAT3, SPTSSA, PI3, DCBLD2, KRT4, SERPINA1, CCDC3, KLHL29, PRRG1, ETFDH, PARP3, KLHDC7B, HPGD, SOX9, FBLN5, PRDM8, TBC1D3I, EFNA1, ID4, ODAD4, ALG10B, MGAT5B, KRT6B, ARMCX5-GPRASP2, ZNF664-RFLNA, MDGA1, MMP24, SEMA7A, NKAIN1, FXYD3, MLPH, DDN, WNT9A, NHERF1, NCOA7, KANK3, RP1, ARID5B, TLN2, PTPRZ1, SNPH, KRT9, NECTIN4, KRT14, H2AC7, SUSD4, GPR39, EMP1, CRYBG2, NMB, AQP3, ADD2, TP53AIP1, NPAS1, ANKRD1, KLK5, CA2, USH1G, S100A7A, PTGIR, FGF5, CYP27B1, B3GALT5, TH, KRT13, STRA6, DUSP1, HOXC6, SNED1, GBP6, KLK14, AKR1B10, RNF122, MAP6, ZNF488, RNF152, CADM1, CD68, IGFBP3, TUBA1A, CEMIP, URGCP-MRPS24, CCDC80, TOB1, PTN, DAND5, SORCS2, MTMR12, NXT2, SLCO4A1, SERINC5, FNDC4, PAG1, MAT2B, UGT1A1, RHOV, CMPK2, IGF2, ATRNL1, EPHA2, PKP1, KLK6, PDGFB, ATF7IP2, KIF16B, CSTA, ELFN2, FBXO44, PPP1R3E, NCF2, TAGLN3, GOLGA8N, MEFV, AKAP6, HSPB8, CREB5, JPH3, RORB, CD274, NFATC2, KMO, SLC31A2, SCN2A, BDKRB2, CXCL6, IGDCC3, HSD17B3, TRIM6, NRARP, GNMT, FLNC, PADI2, CLU, LMBR1L, AP3B2, LHX4, TICAM2, ISM1, OTUD1, PLAGL2, CACNG4, DKK1, JMJD7-PLA2G4B, PABPC4L, EYS, LAT, MESP1, CCDC71L, CNTNAP1, SPINK5, ZNF85, CYP26B1, TVP23C-CDRT4, KIF5C, MEST, STYK1, GALNT12, ANTXR2, LCN2, MICAL2, IGFBP6, PCSK1, GPR68, PLA2G4C, PLAC8, TMEM92, LIMK1, IL20RA, ICA1, GUCY1A2, PIP5KL1, RNF144B, CASP14, C11orf68, ZNF385B, EMC10, GPX3, PCDHB9, SLC6A17, TMSB15A, IL23A, SCNN1A, BAHCC1, GRTP1, MANSC1, ITGA2B, SLC15A1, RTBDN, KRT1, HES2, CFB, ALDH8A1, OXTR, PGBD3, PAX9, GOLGA8R, LYST, VPS37D, ADORA2A, TSSK3, MAPRE2, MMP10, WNT4, SLC4A8, MMP7, ARSI, SACK1A, SCGB2B2, HPCAL4, FOSB, ATOH8, IL11, FAM53A, ANKRD34B, POC1B-GALNT4, STOM, PIANP, SAA4, FRMD3, TRAPPC2, PIK3AP1, FAM241A, PGLYRP4, RIMBP3B, MYLK, DNAJC15, CHMP5, RASA4, ATP6V0E2, SLPI, RAMP1, IFITM3, CORO2B, ICOSLG, ALPP, CLDN2, HR, NHSL2, HCAR2, PPTC7, SOX12, IGFLR1, SLC25A24, RHPN2, SPTLC3, MPC2, TMT1A, SERTAD4, LY6D, CD9, IDS, SYT1, MAPK8IP1, GRHL1, ADAMTSL5, HSD17B2, YBEY, PLSCR4, RAB39B, C2orf81, CRMP1, NRIP1, CALML5, FGFBP1, DNAH2, GIPR, B4GALNT2, GTF2H2C, INSYN2B, C12orf76, MARVELD1, DLK2, SPAG17, MAGEC1, GPRC5A, VAMP5, RND1, PPM1H, PAK6, MAG, SERPINB3, S100A8, FYTTD1, GPR160, CCP110, MEX3C, SYT15, ABCA13, FRRS1L, H2BC21, KCNC4, FAM78A, WNT11, ATG10, OXCT2, C1QTNF2, RPS6KA6, KRT17, TXK, SYT7, HOXA4, L1CAM, ARHGEF37, PRRT3, PTGES3L-AARSD1, DENND2C, PTPRB, GEM, TNFRSF11A, GCNT4, ADTRP, LY75-CD302, LUM, STON1, PPM1J, PCDHGA4, CGB2, ST3GAL5, CAVIN3, MFAP5, CHST2, GGPS1, SERTAD2, LOXL2, NOTCH1, TENT4B, NDRG1, SMIM11, NUDT18, TNF, ZNF750, CD38, TMEM52B, FAXDC2, TINAGL1, GPAT2, ARMH4, ZDHHC22, SERPINB4, PALM, ASB9, MPP7, RAPGEF3, NLRP3, PAX8, HSPE1-MOB4, IL16, MN1, FAM43A, ICAM2, KLK10, CBARP, IL17RC, TSPAN1, MOB2, SMIM29, TUBB3, SIX3, CLCF1, MYL5, NCF1, RUFY2, CLCA2, RELN, S100A7, OBSCN, PCSK9, MIEF2, FOSL1, IDO1, EPPK1, CD22, CDHR3, NALF1, THRB, ZNF117, TBC1D3, RSPH4A, LPAR3, KBTBD7, SLITRK4, ERC2, CGB8, ADRB2, RALGPS1, NTNG1, DACT1, SLC6A12, MICOS10-NBL1, PGP, DPP4, CTH, UBE2K, GPC4, RPS8, COL6A2, PPARA, DNAJC6, CST6, NT5E, NLRP12, EMILIN3, ADH5, DAGLA, ISG20, PLD1, KCND2, TGFBR3, CXXC4, CHD9, ZHX1-C8orf76, SHF, MOCS1, COPZ2, PPP1R3C, HOXA13
